Source: Rummagene, which extracts columns of genes from supplementary tables. Genes are given as human symbols even where the study used another organism, and not in the table's order.

Genes (6): C2, C3, C4A, C5, C6, C7
Column: JPBS-11-49.nxml--Unnamed_4
Caption: 2.0, 4.0, 8.0, 16.0, 24.0, 0.6, 12.0, and 20.0 μg/mL were prepared as in **Table 2**  Preparation of glimepiride serial solutions and serum spiking samplesCal ID0.2C2C3C4C5C6C70.6QCMQCH

Paper: PMC6394163
